Source: Rummagene, which extracts columns of genes from supplementary tables. Genes are given as human symbols even where the study used another organism, and not in the table's order.

Genes (5): BAG6, C6orf47, GPANK1, OCA2, PRB3
Column: jomes-26-274.nxml--Group
Caption: quintile had the lowest HOMA-IR; however, this difference was only of marginal significance (P=0.064) (**Table 3**)  Comparison of HOMA-IR scores according to serum 25(OH)D concentration group and dietary calcium quintileMale (n=5,163)<20G1G2G3G4G5P

Paper: PMC6489473
